Source: Rummagene, which extracts columns of genes from supplementary tables. Genes are given as human symbols even where the study used another organism, and not in the table's order.

Genes (10): ADAM23, CCND2, CDH1, CDH13, ESR1, MGMT, PYCARD, RASSF1, SFN, TNFRSF10C
Column: v1.xml-Table_2-Orthotopic

Genes (5): ADAM23, CCND2, CDKN1C, MGMT, SFN
Column: v1.xml-Table_3-Orthotopic

Paper: PMC2897719
